Paper: PMC7416276
Source: Rummagene, which extracts columns of genes from supplementary tables. Genes are given as human symbols even where the study used another organism, and not in the table's order.

Column: 8872185.f1.docx-1-Gene
Caption: Table S1: the 414 deafness-related genes sequenced by targeted NGS. Table S2: candidate mutations identified in probands F1-II-1 and F2-II-1 by targeted NGS  Click here for additional data file
Genes (19): TWNK MET TMC1 BDP1 USH2A TCIRG1 FGFR1 PEX7 PDZD7 PEX10 DDX11 LRP2 OTOG SALL4 GJB2 POLG PNPT1 FLVCR2 MYO15A
